Paper: PMC8465566
Source: Rummagene, which extracts columns of genes from supplementary tables. Genes are given as human symbols even where the study used another organism, and not in the table's order.

Column: microorganisms-09-01820.nxml--Target_Gene
Caption: SYBR Green Master Mix (Thermo Fisher, Milan, Italy) and the primer sets reported in **Table 1**  PrimeTime qPCR assays used for gene expression analysisRIG-IMDA5TLR3TLR4TLR7TLR8IRF3NF-κBGAPDH
Genes (8): GAPDH, IFIH1, IRF3, RIGI, TLR3, TLR4, TLR7, TLR8
